Gene lists read by software from the paper's tables and supplementary files (Rummagene). Names were converted to human gene symbols, whatever the organism studied; row order is not kept.

Genes (5): CFTR, CP, DMPK, NRG1, SGCA
Column: main.nxml--Ingredient
Caption: By analyzing **Table 1**  Analytical composition of complete feed (starter, grower) and ground wheat grains.⁎DMCACPEECFStADFNDFADL

Paper: PMC8960948
